Source: Rummagene, which extracts columns of genes from supplementary tables. Genes are given as human symbols even where the study used another organism, and not in the table's order.

Genes (1981): ZDHHC8, DDX51, PTPN11, DHX37, SDHB, USP21, BSDC1, ADNP, TMEM126A, EIF2B5, MED24, PDAP1, SAP30BP, NR2C1, VPS51, ACADVL, SBF1, ACBD6, STX8, SNAPIN, DRAP1, RBX1, DIMT1, PIGL, CUTC, MRPL2, ELOF1, GSE1, NDUFAF2, LUC7L, CNTROB, RBM5, MRPL21, FYRD1, TGOLN2, PABPC4, SUMO2, DYNLL2, TPT1, RANBP3, CAPN15, FBXW8, SUN1, DAD1, ANKMY1, MGST3, ARHGAP17, ZNF528, UBE2L6, SRBD1, ALG8, SAFB2, HDAC7, RAB14, DECR1, MAP4K1, MAP2K7, TSLIG1, EIF6, PROSER1, CLCN6, CSRP1, GOLGA2, NFATC2, CAP1, AP5Z1, SRRM2, TECPR1, PSMD11, DMWD, CBX7, PRRC2C, IKBIP, BCCIP, SBNO2, TOP3B, PFKL, SNRNP200, THAP1, EZH1, ZFP36L2, DDX54, POLR2L, GTF3C2, NDUFB3, IMPA2, MUS81, BOLA1, SH2B3, TMEM14B, MNT, PSME1, AKAP8L, TTC13, LIPA, BOLA3, L3MBTL1, CDAN1, ZNF789, RAB8A, TUBGCP6, S100A6, ZC3H18, DCAF15, CELF2, GOLGA8B, MLLT1, MAVS, NAGK, UHRF2, WDR27, WIPI2, PPP1R12C, TIMM13, MYD88, USP14, SKIC2, ZMAT2, ZNF91, MRPS31, ANAPC16, TNPO2, ARPC3, MED16, BTN2A1, CASP2, EHMT2, MT1F, CHERP, PTAR1, PITPNM2, SHANK3, HCST, USP19, SMURF1, MRPL48, ST6GALNAC6, RPRD1B, GBA2, RASA3, WDR19, PIK3R5, NKTR, HAUS1, TRAPPC10, CYTH2, HPS1, ROMO1, ARPC4, MAN2C1, MRPL34, CMTM2, POLM, STK11, NDUFA3, RAD9A, MRTO4, KLF3, CYTH3, MED11, LSM3, TIMELESS, SMG1, HTATIP2, CCDC88B, RNPC3, TMEM147, PHKA2, BRD9, MEGF6, SFSWAP, MPG, MAPKBP1, CREBBP, FPGS, CS, PSENEN, ZMAT5, ARRDC2, DPF2, CAPN10, EXOSC10, IFT27, ARL2, SRCAP, TRAF5, RBCK1, MYO15B, CUL9, RAP2B, MED14, PDE6D, SLC35A1, UQCR10, NDUFS4, FLII, CDK5RAP1, UQCRB, RNF130, GPX7, SCAF4, DGAT1, OST4, SGSH, CYTH1, CCDC90B, DDX39A, PLXNA3, BET1L, RCCD1, INF2, SNRPE, POLE4, ANAPC11, ABHD16A, SUN2, METTL3, WDR59, EIF5B, SEC63, ZNF318, ZBTB26, URI1, ETFA, NDUFS6, PRKRIP1, IST1, SUPT4H1, CAMTA2, MRPS10, TATDN2, PFAS, MAN1B1, PIGP, PRC1, DNHD1, SHKBP1, MAEA, CD46, NPC1, AKAP17A, GTPBP2, ATN1, ZNF12, ATF7, RAB24, USP12, UBA7, NSMCE2, STK40, GABBR1, INPPL1, ZFYVE21, FUNDC1, ITSN2, PYGO2, COASY, NFKB2, PPIB, CORO6, PGK1, ZSWIM8, TCEAL8, PNPLA7, UQCRH, EPS15, COX6A1, CHCHD5, LSM1, LAMP2, NFATC1, VAV2, PLD2, C1orf159, AREL1, RAPGEF1, EXOSC4, MAPK8IP3, WDFY4, SRGN, PRPS2, ABCB8, GFOD1, CST7, PSMC3, GLRX2, POLR2F, SURF2, DHRS4L2, IZUMO4, DHRS4, USP20, SZRD1, IFT46, MTMR1, SERPINB1, APIP, UPF1, WDR45, MYBBP1A, FKBP11, CDK5RAP3, RNF181, WNK1, ZNF511, INPP5E, MRPS12, CRADD, AMT, SPATA2, ZNF736, PRDM4, FAM229A, HENMT1, POM121, PIN4, FZR1, AP2S1, LSM5, MSI2, TMED10, STK36, FCGR2A, MMADHC, TMEM222, E2F4, NENF, ATXN2L, MAT2A, COX19, PACS1, CD22, PTRHD1, IRF9, SEC11A, TTC21A, FCRL2, KDM2A, C19orf53, BRAT1, OTUB1, COX8A, PPP1R16B, C2orf76, TOP1, BAP1, RMDN3, STX16, ZNF276, NOP2, HPS4, SLC44A2, SLC9A8, TRAF4, GPCPD1, RANBP10, KLC1, SUGP2, AP3S1, LZTR1, EHBP1L1, SLC39A13, RCOR3, ZNF862, DRG1, RAB11B, OSTF1, XPO6, EIF3I, LRRC14, MMS19, MLF2, PPP1R37, CLUH, MAPK8, ESPL1, C2CD5, PPIA, POLR3GL, CCDC82, SUPT6H, IRF3, PTOV1, UBXN7, DNAJC19, FASN, HAGHL, SLC7A5, ABCA7, ZCCHC14, UXT, XRCC5, SDCCAG8, NUDT22, TEX261, ICOSLG, DFFA, FEM1C, DVL2, TMEM175, KLF16, IFITM2, MBD2, FAM193B, SEC16A, PIAS3, MRPS15, ZNF687, FBXL6, PIK3C2B, SSR2, PDE8A, EIF2S1, POGZ, FIBP, MTCH2, MAP4K2, CALCOCO1, RPAP1, TTC7A, PMF1, NDUFA1, PTBP3, TET3, ZDHHC2, SH2B1, KAT2A, GBF1, SS18L1, SMAD3, MADD, UNC13D, HGS, MTHFR, ULK1, WASF2, PSMB6, LYPLA1, CTDNEP1, MAN2B2, GNS, PPARD, SLC7A6, NCOA6, POLR2J, ZNF783, ITM2C, FMNL1, NUCKS1, MRPS35, NBEAL2, R3HDM2, FASTKD4, STRIP1, GRAMD1A, ZNF124, SH3BGRL, EDF1, ULK3, DAPK3, MAN2B1, DDI2, UVSSA, SLC39A8, FBXO44, PTK2B, DUS1L, NPEPL1, TBC1D10A, PFDN5, EDC4, SLC25A42, GLUD1, ORAI3, EED, PRR13, XBP1, DNMT1, MYL6B, ABRACL, ZNF513, APRT, MGST2, WDTC1, SUPT5H, HDAC6, PRPF19, CSTB, FBRSL1, FAM91A1, PNKD, SLC23A1, COPS7B, STK35, ZFAND1, ARHGAP12, KLHDC4, MARK2, SLC39A14, TMEM219, DGKZ, MAST2, GOLGA1, ZNF333, IMP3, EHMT1, TMEM259, ERP29, CAMK1D, CENPT, HNRNPC, MRPS18C, KLF7, ZNF266, IPO13, CWC27, NR2C2, KLHL3, RNPEPL1, NDUFA8, TFE3, CTSS, COX17, CARNS1, ATIC, NPC2, NEIL3, YTHDC2, GALNT1, SDHD, ALDH16A1, SAP18, SEC22C, STRN4, SLC2A11, FOXJ3, TRIM56, SMPD4, CNPY3, ADCY7, S100A4, NCOR2, HECTD4, ZC3H7B, NSA2, PFDN1, RAB13, XAB2, DPH7, HSPA4, NDUFB11, COA4, PIGG, DHPS, TTLL3, TMA7, MRPL38, MAP2K3, SCNM1, SETD4, FANCA, INCENP, ANKRD13D, PHF12, RERE, CCDC9, NACA, ABL1, CCDC50, NMI, PPP1R7, DIDO1, POLR2I, NADSYN1, KDELR2, LYRM1, SFI1, CPSF1, TTYH3, MICALL1, CABIN1, MYL6, PNPLA6, ARRDC1, FUS, CHMP1B, ZNF592, PPIL2, PKD2, PARP15, CLPTM1, TPRKB, PI4KA, RPAIN, SCRIB, UQCRFS1, SYNGAP1, AP3D1, USPL1, ENTPD6, TESK1, ABHD17A, ACIN1, THOP1, ELMOD3, STARD7, SH2D3C, PPP6R2, DDX50, TCERG1, SDF2, NRROS, MAP3K12, EAF2, PHYKPL, ACAP3, TRIM41, NXF1, EPS15L1, NFAT5, MGRN1, TAF12, EAPP, GPR160, ZDHHC12, VILL, PLXNB2, TMBIM4, LEMD2, COPZ1, VPS72, YTHDF1, WDR26, KCTD7, CDC25B, SSR3, PCNT, CBFA2T3, FLYWCH2, ARHGAP27, ATXN7, DGCR8, SMIM15, ARL5A, POLRMT, PPRC1, PHF10, VPS25, CARD16, SERTAD2, LEPROTL1, MPC2, NAT9, TBC1D10B, CCAR2, PLVAP, MAP7D1, GPC2, DCUN1D2, GGA3, MON1B, UBP1, UNK, FNBP4, MYSM1, OSBPL3, CHCHD1, KLC4, SNRPA, ATP1A1, VPS39, GLTP, SFR1, MAML1, NAA40, CRTC3, NDUFA12, TMX1, DIP2A, TXNDC9, TMSB10, SLC12A9, HDAC5, ELL, USP36, FRG1, TMEM14C, TAF1C, TAB3, PKD1, TYK2, TM9SF4, DLST, NDUFB4, NCOA5, CD63, RABL2B, PAK1IP1, SLC41A3, CSNK1G2, HINT1, NUMA1, EIF4B, COX5A, ANKS1A, MAN1A2, PSMD2, PTPN12, CNOT3, NARF, STYX, WDR91, ANKZF1, MBD1, VMA21, BRPF3, NACC1, UBE2L3, ERI3, DOCK9, SGSM3, EWSR1, LRRC37B, CELF1, CETN2, TSTD1, MTCH1, CACYBP, SYTL1, ZCCHC7, HNRNPA2B1, CANX, WHR1, ACOT9, SET, ATP11A, WDR6, EIF3E, ARAF, REC8, MRPL43, GTPBP6, VARS2, QSOX2, GATAD2B, LDHA, U2AF1, INPP5K, RBM10, ESRRA, PSMB2, EP300, PSMG3, TMED7, SRSF11, MSL3, PANK4, ARHGDIA, BST2, CPSF7, BATF3, SLC23A2, CLTA, CYTL1, SRP72, PRPF8, CASZ1, IDUA, NOP10, TAOK2, SIN3B, KSR1, KCTD9, NDUFS5, UBE2V2, EPG5, NLRP1, DPP9, PPT1, GDI2, ILF3, ATRAID, ATP2A2, FAM221A, MTA1, NDUFC1, PDHX, ZCCHC17, CKLF, SNRPA1, RALGAPB, PET100, POLR2A, HIF1AN, ARHGEF1, ZNF146, RNF40, TMCO6, RHOT2, ARHGEF17, UQCRC2, SLC12A7, NEURL4, HNRNPH1, MEF2D, DBF4B, BLOC1S1, VNN1, PPOX, REEP4, UBE3B, PPA2, TXNDC12, PML, NPM1, SERP1, ZNF148, YIPF5, SLC50A1, FADS3, CDCA3, TALDO1, REST, SRP9, NFRKB, AHSA1, PRDX6, DHX30, C1orf54, ATP13A2, NDUFA13, DHX8, FRMD8, PBX2, NDUFA10, MCM3AP, ANKRD52, TMEM123, UBE2M, TARDBP, TNKS2, TBCC, STK25, MAFG, PACSIN2, ARMC1, PTBP1, IKZF5, MICAL1, KMT2D, DCAF8, SDHAF2, PGS1, HSD17B12, RAF1, NRBP1, ANKFY1, COQ2, PSMD14, RPA3, WDR37, NDUFAB1, ZMIZ2, TAGLN, SMG7, APBA3, IVD, MTIF2, TCEAL3, LONP1, OLA1, KCTD2, TSTD2, CCDC167, SRRM1, ATL3, PLEKHG2, TMEM63A, THOC1, KDM6B, RNF213, OSTC, SMIM20, FKBP2, SNRPF, HIC2, TPI1, TMED4, ASPSCR1, CAPS, DMPK, COX7B, COMMD6, DDX17, ELF4, DNAH1, TPM2, SLFN13, KIFC2, COXFA4, TOMM7, PELP1, NDUFB6, DEF8, SORBS3, ILKAP, LPCAT4, FBXL14, NCAPD3, XTBD1, CTDSP2, MRPS34, SIDT2, KDM2B, INO80D, ATG4B, GNA12, FOXK1, ASXL1, PCED1A, LIG1, NUP214, DOK3, BCL9L, PABPN1, NAA38, TMEM129, CFL1, PPP1R14B, YKT6, UQCC1, TXN, HADHB, ENG, MRPS25, BROX, DUSP8, C1orf162, RNF13, ATG16L2, ZSCAN18, ENOSF1, TRMT10C, SERF2, NFATC2IP, ARHGAP29, TTC24, TRABD, QTGAL, SEC13, PABPC1L, RPN1, DGCR6L, ACAA2, HNRNPM, MED15, UQCRQ, LILRB1, NDUFB10, COX6B1, NCLN, MAGEF1, CPSF6, GALT, SETD1B, COLGALT1, BRK1, PI4KB, LXN, MRPL23, SCLT1, LPCAT3, JMJD8, RABGGTA, RAB11FIP3, REPIN1, BRD4, DVL3, ACAD8, STARD9, GOLGA7, SEC61B, FBXL5, METTL5, LMAN1, TCEAL1, SEMA6C, HADHA, PNKP, SNX3, KIAA1143, ZC3H7A, RABEP2, CDC37, RBM25, MAP4, SNX1, DGKA, MYO18A, TP53INP2, CYB561A3, NPRL3, ZFYVE19, TIPRL, VAMP1, NMRAL1, PHF8, BPNT1, KDM4B, MKNK2, ARID1A, SMG5, NSMCE1, INPP5D, E4F1, MEA1, CREBZF, ARAP1, AKAP8, GSK3A, ACTN4, AMPD2, NUP188, STK3, RILPL2, STARD3, POLR3E, WDR81, UBA52, NDOR1, MRPL40, PRADC1, LSS, CTNNB1, SF1, GSAP, SPEN, CARS2, WDFY2, FASTK, GNG7, TCAP, ZBTB43, DYNC1LI2, ESD, TATDN1, PRKCSH, VPS9D1, BTBD2, BCL2L2, ZBTB4, WDR4, GPATCH8, MXRA8, TBC1D9B, POMP, STX4, MBD6, NUDT5, TMEM101, TMC6, AP2A2, APBB3, ATG2A, HECTD3, OSBPL7, IMMT, PIK3CD, UBXN4, TMED2, PARL, MRPL11, TICAM1, CD52, POLG, PRDX4, PSMD8, TRIM11, C14orf119, STIM1, ZRANB2, DLL1, PGAP3, DDX47, PKN2, WRAP73, TJAP1, RPS27A, SRRT, SAFB, MED23, SNX29, WDR55, BCL2L13, PCBD1, RANGAP1, NAV1, CFDP1, TOR3A, TSPAN17, HSPA8, TMUB2, IQSEC1, SPAG7, TRAF1, CD2BP2, DNPEP, TIMM44, PLEKHM1, EIF4A1, OSGEP, RIC8A, FURIN, PARK7, ZNF22, NOL8, THOC7, ZC3H12D, HMHB1, ZBTB40, RXRB, MTHFSD, EIF2AK3, WWP2, CRELD2, UBE2E1, SCAMP4, KIF21B, UBALD1, ARHGEF7, ZNF444, NELFA, HAX1, CDK16, TTC31, PLA2G6, TOM1L2, PYURF, KPNA1, EIF4EBP1, ARGLU1, AKNA, SLC25A44, LMAN2, AKR7A2, GALNT10, SREBF1, RHBDF2, DDX39B, LLGL2, CLK2, COX6C, DPY30, MYO9B, POLDIP3, ANKRD11, SETD1A, ZFTRAF1, PPCS, BLTP3A, RAB3B, MPRIP, TRIM28, ACSS1, NDUFA2, TIMM9, NAT10, MTDH, EEF1B2, ZFC3H1, SSR1, AKT1, AFMID, CAMKK1, GM2A, ENTPD4, DNASE1, IFT52, PATZ1, CHCHD3, HAUS5, RUNX3, PNISR, IMMP1L, USP4, ABCF3, UBQLN4, ARID1B, ST3GAL1, TIMM8B, LAMTOR2, SECISBP2, ZNF335, GORASP1, LDB1, RNF113A, SQSTM1, GADD45GIP1, ARHGAP33, RBM47, RAI1, ADAM19, ZAP70, CRTC2, AP1G2, RRP36, LRRK1, TMEM234, TRMT1, ZBTB5, ANKLE2, THBS3, CXXC1, PPA1, PIGK, CC2D1A, USB1, TELO2, MOV10, NPLOC4, PASK, UBAP1L, CHMP1A, LMBR1L, IFI27L2, SREBF2, REXO1, GOLGA5, UBR4, CDC26, DDX27, CINP, SRSF10, NUTF2, TTC1, MTCL2, UBE2G2, ZNF385A, CPSF4, PLEC, SIRT7, ATAT1, UQCR11, LUC7L3, RSL1D1, CLK4, CPSF3, RINT1, AKIP1, GNG5, NDUFB2, GAL3ST4, SDR39U1, CSNK1D, PLK1, ERP27, ZNF621, DDX41, ANKRD54, VPS13A, CLDND1, MED10, ENSA, EFHC1, OMA1, GPR107, FBXO46, CCDC97, SLC35E2B, SLC35A4, ZFYVE27, CHD2, ZC3H3, SH3GL1, NFU1, ZZEF1, MRPS16, SMARCA4, EBNA1BP2, ACTR5, FAM32A, NPEPPS, TUBGCP2, PRKACA, RHOT1, IK, NSMF, RSRC1, ANP32B, LYAR, MTSS1, ZNF707, TAB1, TNFRSF14, LLGL1, NEDD4, ZNF529, SNRPD2, ZNF10, RNASEH2B, RNF123, NPHP4, IL11RA, SIPA1, COG1, CASP4, IFFO1, VNN2, BRD2, POLR2G, ZNF76, CDK9, ACSF3, HMGN3, UNKL, PLCB2, CERK, PPP6R1, PRKD2, PTMA, CPNE3, IFITM3, TMEM33, EP400, FHOD1, CCDC57, MTUS2, PYCARD, COA3, COPRS, DNAJA4, ENGASE, POLR2K, ZNF598, UFC1, ARLN, CDK5RAP2, FCER1G, CBFB, MBTPS1, KRAS, SLC17A9, CROCC, SNRNP70, PDE1B, MAGOH, NCSTN, SH3GLB2, HIGD2A, FAF1, EDEM2, TBC1D22A, MAPK11, TSSK4, JAGN1, PSMB7, WDR62, PITPNA, PFDN4, SNRPD3, MRPS28, UBE4B, MDC1, RNF31, B2M, ZNF83, PHF1, PNN, ZKSCAN8, EMC4, RABGGTB, FOXP4, MIEN1, UBAP2L, ITM2B, BATF, PTEN, C20orf96, RNF2, EBLN2, SP140L, GMPR2, ATAD3B, CEP95, TACC3, DOHH, MSH5, SKI, ZNF85, ATG4D, STMN3, RASSF1, TBC1D10C, NOD1, DHRS7, CITED4, ELP3, ANAPC5, CHCHD10, DOT1L, SH3TC1, PYGL, SLC25A36, VAMP8, DYNLRB1, SRF, DPY19L3, GANAB, DGKD, ZHX1, AK2, DNAJB2, ATP13A1, IRAK1, MECP2, DDX5, SHANK1, BTN3A1, HSDL2, TNRC18, ZNF331, SAMD4B, CIITA, SRSF4, GAK, CLNS1A, FAM199X, SEC24C, PNPLA2, LCN10, GPS2, HNRNPA3, CMTR1, ZNF384, MAU2, FGD3, COMMD1, DGKQ, S100A11, RAB30, GTF3A, DIS3L2, EMC7, SNRPG, TSC2, SLAIN2, ALKBH3, CACTIN, TFPT, NDUFB7, JUP, TDRD3, NDUFB8, TAF6, EXOC3, CLASRP, TMEM230, PIGC, ZNF746, OTUD5, EID1, UBE2D2, ATP6V1G1, AP2A1, WSB1, PACS2, YWHAQ, PTGES2, ELAC2, MAN2A2, PIK3AP1, POMT1, MTOR, BAIAP3, SGSM2, SF3B1, FLCN, ASCC2, TBC1D17, PHF21A, TNFRSF13C, DBI, ST13, USP42, ZBTB17, RAB3D, TOB2, LMF1, PIGQ, PRDX5, KCTD13, KDM5C, TRIM14, SMARCD1, CLCN7, NPM3, TNK2, FIP1L1, ZNF275, NPRL2, PSMD4, CLSTN1, CAPRIN1, TRMU, PPP1R11, SEC31B, STK10, PFN1, SKA2, WBP1, TMEM258, RNF26, IPO11, EME2, GGA2, PSME4, ALDOA, SGTA, GMEB2, QRICH1, RPL22, LSM4, NELFCD, ZBED4, PRPF38B, AHDC1, PIP5K1C, HACL2, SLC5A6, ACO2, CMPK1, TUBGCP3, INTS1, FOXJ2, VPS11, AP1S1, SMIM5, BID, ZNF706, AKT2, KHNYN, SON, PHC1, LRCH4, NDUFA6, ATXN7L3, ADPGK, HSD17B11, LZTS2, MRPS9, SREK1, PIEZO1, HINT2, TRA2A, ZNF32, TMEM184B, B4GALT7, TRMT112, OSBPL5, HMGXB3, BIN3, PLGRKT, IGHMBP2, GTF3C6, ATP6V0E1, BCL7C, CHTF18, MZT2B, CSAD, FTL, LENG8, POFUT2, GMIP, MAP1S, SIRT3, SPG7, PRDM2, RHNO1, ATG16L1, BTAF1, VMAC, NHP2, TRPC4AP, MRPL33, SZT2, ELMO2, MLXIP, SYVN1, NXT1, HIP1R, KGD4, TM4SF1, NCAPH2, TBP, MFSD12, MRPL36, STK11IP, KCNAB2, DHRS9, IQGAP3, COX7A2L, RASAL3, DENND4B, SRP14, C2CD3, ARHGAP4, MCMBP, TRIM44, TCIRG1, SIPA1L3, CNBP, FBRS, FCRL1, SWI5, UCKL1, EML3, CCDC78, GRIK5, GTF2A2, GRB7, ACOX1, DNM2, MINK1, BMF, NDUFB1, ITPR3, ADCY6, AGAP6, MRPL47, DUS3L, AKT1S1, MZF1, SLC30A9, PTPN23, DENND3, CLEC2D, FAM168A, AHCYL2, KAT5, SLC75A1, SLFNL1, NDUFB9, RPP25L, LCP1, GDI1, GRAP, AAMDC, MED4, EGLN2, TMED6, CCNK, MRPL3, ABTB1, DYNLL1, MDM4, CDK10, VAC14, MIDN, CSNK1E, ZGPAT, PLCG1, GTPBP3, NEDD8, NUP85, TIMMDC1, PRG3, SLC39A9, CCDC93, TSPAN14, NAA20, D2HGDH, TBC1D31, BAHD1, DHX38, KMT2E, CNPPD1, ING5, ARHGDIB, MYL12A, HSPE1, ZNF655, LTBP3, SUMO1, NLRC5, TRIM3, RAD21, CDK11B, TRAK1, C12orf57, DPM3, CUTA, METTL9, MRPS30, PARP6, KLF13, RAB31, CHD3, BRD1, CCNL2, NBN, CIC, PSME3, SETD5, DGUOK, LAMTOR4, SNRPC, TMEM179B, CASC3, DVL1, RELT, CUL7, NEIL1, PPTC7, CCDC88C, ZMAT1, TMEM60, HNRNPH3, EEIG1, ZNF169, CBLB, GTPBP1, TMC8, NRBP2, ARSA, TMEM69, COX7A2, PDPR, SLC4A2, ZNF212, KANSL3, ANAPC13, NPIPB4, SCP2, C9orf85, CMIP, B4GALT1, SF3A1, PRRC2A, L3HYPDH, EBPL, WDR48, DPYSL2, PRR14, EVI2A, VAMP2, GGA1, SOD1, ABCA2, LINGO3, FAU, PAX5, MANF, DENR, DDX42, HIGD1A, COL5A1, EXOC7, NECAP1, HOOK2, ERP44, PLEKHM2, ASF1A, TCF25, SETD3, NAPB, PSMG1, TOMM22, NIFK, ATG13, DDX11, GSTO1, DDX56, TFIP11, SNAPC4, RASGRP2, PAM16, CLK3, DMTF1, ZCRB1, CDK11A, BAZ2A, KHSRP, MATCAP1, NELFE, RHOF, CCDC154, PCSK7, MRPL1, MYL12B, DROSHA, ATE1, PRKAB2, SP2, ZNF514, ATP2A3, CACNB3, SPON2, MAFK, RBP5, METTL17, LRWD1, PSMB8, PPP3CA, CIAO1, SMARCC2, RELA, LY96, FLYWCH1, CD19, TMCO1, PRP4K, CLSTN3, MVD, ENO3, GRIPAP1, SCAF1, OGT, HSF1, C1QBP, SMG6, PMPCA, PATL1, GSTP1, PHAX, KLC2, ABCD4, COX14, CAPN1, SNRPB2, ENO1, GSDMB, HNRNPL, GIGYF1, WDR90, CHMP2A, CAPNS1, SLIRP, TMEM154, F11R, SCYL1, ARL5B, RNF44, MRPL13, B4GALT5, AIF1, TBC1D13, ESF1, STRADA, MGAT4B, NABP2, DDT, SFPQ, TMEM138, PGF, SRP68, IFT122, FBXO41, MIB2, SPCS1, TBCA, SLC25A14, CEP164, YLPM1, COX5B, ARFGAP2, PIGO, DXO, MTMR3, CLDN15, TRRAP, NME1, TBC1D20, ZNF700, ARFGAP1, TIAL1, CHFR, NAA16, TSC1, ATG9A, DMAP1, MEN1, YY1AP1, ABCE1, CAPZA2, RAPGEF3, PCGF3, PRPF39, PXN, TRAPPC3, ATG2B, SLC25A29, BAK1, UBXN11, PILRB, USF1, XRCC3, USP24, CIZ1, ITFG2, PAN2, MAP3K3, FAR1, PRCC, ZNF512B, NUDT2, RAB11A, HNRNPD, NUDT14, ANAPC10, ARVCF, SEC61G, LAP3, PCIF1, DIAPH1, ZXDC, C5orf24, SYMPK, LMF2, CCNT2, GMFG, BOLA2, MRPL18, FAM76B, PKN1, SPAG5, PLAGL2, PGAM5, MED25, EXOSC1, RBM19, DPH1, MOGS, PHF2, THAP5, CNOT7, ZNF251, MRPL51, SF3B5, KATNB1, PLEKHG1, ERCC3, LMO2, GSR, FAM168B, ZMIZ1, SNX8, PPP2R3B, SVIP, NUP35, UBL5, SCAND1, NDUFB5, CD99, TMEM59, NNAT, RAP1GAP2, COX7C, ATXN1L, RAVER1, CC2D1B, ALG5, BTF3, ERH, HTT, SNUPN, HCFC1, CTC1, GIT1, TCEAL4, SIK3, MRPL24, ANAPC2, NISCH, SNRPD1, ACAA1, RBM33, THYN1, ATMIN, NLRP2, EIF3K, MED22
Column: 12964_2024_1732_MOESM2_ESM.xlsx-AKT2-Table_S13

Paper: PMC11241878 (part 3 of 5)
